Source: Rummagene, which extracts columns of genes from supplementary tables. Genes are given as human symbols even where the study used another organism, and not in the table's order.

Genes (194): HAS2, CASP7, FOS, RXRA, E2F1, CYP1A1, EGF, CHEK2, PRKCD, CXCL8, PRKCG, PGR, F3, DCAF5, CCL2, SULT1E1, CXCL2, SCN5A, DUOX2, ESR1, PPARD, RHO, FN1, FOSL2, PYGM, PTGES, CHRNA2, E2F2, CAV1, GABRA1, HSF1, EGLN1, GSTM2, NFKBIA, BCL2L1, PON1, JUN, BAX, BBC3, MMP9, AKR1B1, CHUK, AR, PTGS2, RASSF1, HMOX1, IL4, IL10, NQO1, RAF1, PLAU, PSMD3, NOS3, TP63, VCAM1, PCOLCE, CDKN1A, BCL2, ABCG2, ACHE, MAOA, GSK3B, OPRM1, CTSD, CXCL10, CCNA2, HSPB1, ODC1, IGFBP3, CHRM1, PKIA, NR1I2, SPP1, VEGFA, SOD1, ERBB2, CD40LG, CHRM3, DIO1, HIF1A, RUNX1T1, ERBB3, ADRA1A, ALOX5, CHRM4, PPARG, APOD, NUF2, KCNH2, NCF1, PTGER3, IFNG, MCL1, CRP, SLC6A4, ADRA1B, RUNX2, MMP1, MAPK14, INSR, AHSA1, SLC2A4, CXCL11, COL3A1, ESR2, PRSS1, SERPINE1, PCNA, MPO, TOP2A, IL1B, PRKCB, NFE2L2, MYC, ADRA1D, RB1, COL1A1, MET, BIRC5, MAPK1, IGF2, CCNB1, F7, POR, PARP1, ALOX12, NPEPPS, GJA1, LTA4H, PTGS1, ADRB2, NCOA2, TYR, SLC6A3, RASA1, TDRD7, ACP3, KDR, NOS2, NFATC1, TOP1, CASP8, NR3C1, NOX5, MDM2, MMP2, CLDN4, TEP1, ADRA2A, NR3C2, ICAM1, MMP3, IL6, ELK1, MAOB, IRF1, ACACA, TNFSF15, SELE, CYCS, CHEK1, THBD, GSTM1, HK2, PLAT, SLC6A2, CTRB1, PRKCA, NCOA1, GSTP1, CCND1, MGAM, NR1I3, AHR, CASP9, ADRB1, STAT1, FOSL1, IL2, MAP2, EIF6, CASP3, AKT1, PPARA, CYP1A2, CHRM2, IL1A, ADCY2, APP, ADH1C, CYP3A4, CYP1B1, EGFR, RELA
Column: medi-100-e27957-s001.txt--Symbol
Caption: Supplemental Digital Content

Paper: PMC8615305
